Paper: PMC13549824
Source: Rummagene, which extracts columns of genes from supplementary tables. Genes are given as human symbols even where the study used another organism, and not in the table's order.

Column: DataSheet1.pdf-7-Primer
Genes (6): AKT1, FGF2, FLT1, GAPDH, KDR, VEGFA
